Paper: PMC7903671
Gene lists read by software from the paper's tables and supplementary files (Rummagene). Names were converted to human gene symbols, whatever the organism studied; row order is not kept.

Column: JRI-22-38.nxml--Case
Caption: KAL1 gene mutation remains a less frequent cause of IHH. **Table 5**  Frequency of mutations in comparison to previous studiesKAL-1FGFR1GNRHRCHD7Digenic-PROKR2 and IL17RD
Genes (10): PROKR2 TACR3 FGFR1 GNRHR FGF8 KISS1R NSMF PROK2 TAC3 CHD7
